Paper: PMC10036554 (part 2 of 7)
Source: Rummagene, which extracts columns of genes from supplementary tables. Genes are given as human symbols even where the study used another organism, and not in the table's order.

Column: 41467_2023_37353_MOESM10_ESM.xlsx-Sheet1-Unnamed_25
Caption: used for each cell class at each classification layer are provided in Supplementary Data **7**  Supplementary Dataset 7
Genes (143): HLA-DQA1, TMEM183A, EREG, GBP1, TNNI2, BMP4, LTB, MSRB3, MRPL55, CASP4, ZHX1, PIK3IP1, AKR1B10, ADAMTS9, PPFIA1, UCP2, FST, MYO1E, TRERF1, CERS6, TRPM3, OSBPL1A, RHOBTB3, WFDC2, CHPF, LUM, CDC42EP5, COL1A2, RHOQ, CAMK4, LAMA3, LAMB3, ACP1, MIMS2, TFF3, CERK, RNASEH1, TP63, OXNAD1, PYCARD, NCR3, COL6A1, PLAC8, AMIGO2, FSCN1, EFEMP1, MEOX2, HCK, SSPN, HIPK2, BHLHE40, CARD11, LIMD2, FUOM, FXYD3, CDKN1A, PRSS21, PELI1, CNIH4, SOX15, PLIN2, SH2D1A, CCL3, WDR72, HLA-DRB5, COL28A1, NSG1, HOXA7, NLRP3, HNMT, HDGF, KAZN, ERBB3, GPRIN3, SMIM14, BEX1, CD82, LAYN, CAPG, PRTG, ITGB1BP1, ADIRF, LEPROTL1, TGFBI, LGALS4, ARL4C, ZAP70, CHST12, NLRP2, FNDC3B, DPEP1, ERMN, IL32, NUCKS1, EPCAM, TNFAIP6, SDC2, CAPS, LY6K, HPGD, CAVIN3, ITM2C, TIMP3, EPDR1, TAF8, PTPN12, ADRB2, LIMS2, CRABP2, C3orf18, SCG2, SEZ6L2, TPD52L1, STC1, HIGD1A, MIA, SIDT1, SPATS2L, DKK3, SPTBN1, INSC, RBPJ, CLDN7, DUSP23, MYC, WSB1, THBS1, NENF, ITM2A, QPRT, PRLR, CXCL1, LAT, TMED9, TRPM4, TMEM176A, RASGRP2, ANKRD28, TSPAN7, TMEFF2, PLEK2, HGF, CDKN2A

Column: 41467_2023_37353_MOESM10_ESM.xlsx-Sheet1-Unnamed_26
Caption: used for each cell class at each classification layer are provided in Supplementary Data **7**  Supplementary Dataset 7
Genes (131): PRR15L, CADM2, MAPKAPK3, DUSP4, NENF, FERMT1, MIA, BGN, SIT1, MAP4K4, PCDH9, RGS20, SLAMF7, RHOF, SPRY1, CD34, PLAAT4, ENOSF1, GALNT6, TMEM176A, DSC2, NUAK2, SAMD3, CREB3L4, CYRIA, MTMR14, SIRPG, CCSER1, ITIH5, TFF1, COL1A2, BDNF, TCF7, GMPPB, FAM107B, GZMA, ERN1, CA12, RFTN2, SLC12A8, SLIT2, PTPN4, CXCL3, FBXO32, LDLRAP1, TBX3, BCAT1, RAPGEF3, SPINK1, CAVIN1, SPP1, NR4A2, CMBL, PID1, SOX15, CLDN6, GK, ARHGEF12, TIMCC, PHACTR3, ACSL3, UBE2E2, NRP2, IL7R, UCHL1, CAVIN3, ETV5, TRPM3, COL17A1, CSAG1, TIMP3, FCGR3A, ANTXR1, CENPF, PLP1, CACNA2D4, LAYN, IFI27, ITGA6, NGLY1, FAP, SERPINF1, TSPAN13, CCDC88A, HLA-DMA, ADRB2, GLIPR1, FLNB, GUCY1A1, TFPT, OPN3, FCGR2B, RHOH, LRP1, TMEM176B, ANXA3, NOSTRIN, FCMR, DKK3, AP1M2, LIMS1, ENAH, ITGB1BP1, EPHB1, ZBTB16, NCAM2, GALNT18, MECOM, PKP4, ODC1, LYN, PDE4C, PLAUR, BEX2, PLEKHB1, IKBIP, INHBA, SOX11, SATB1, EIF3L, MT1G, DNAJB11, LTC4S, CCL4, BICC1, TMEM52, UBE2J1, PTN, AKR1B10, PCOLCE, HLA-DQA1

Column: 41467_2023_37353_MOESM10_ESM.xlsx-Sheet1-Unnamed_27
Caption: used for each cell class at each classification layer are provided in Supplementary Data **7**  Supplementary Dataset 7
Genes (129): SPINK1, KDELR2, SLC34A2, IL18, SH3KBP1, HIGD1A, ITGA4, PRSS57, VIL1, ACAA1, PDE3B, ODC1, SYNPO2, PRSS21, FCGR2A, CNN1, CCL4L2, SPECC1, TMEFF2, TRAF3IP3, SNN, ABCC4, EIF5AL1, P2RY14, WSB1, PLAC8, MANF, MRPL55, EHF, MBOAT2, FAM167B, PRKG1, MUC13, CXCL2, F3, FOXP1, IL1B, FN1, TOB1, ELF3, CD302, MYL9, S100A9, DAPP1, ADAM12, RNASET2, RBMS1, RAMP1, TAGLN, CTSW, SACK1A, DNASE1L3, ITGA6, BOLA3, RND3, PIK3R1, HOXA10, CMIP, FILIP1L, CMAS, ITK, COL6A2, TRPM2, GPAT3, UTRN, MMP2, GLRX3, RGN, TRPV2, GPR87, IGFBP4, CUL9, CAPN8, TNFRSF18, STEAP2, AKR1C2, CLEC4C, CYBRD1, CRIP1, PLCL1, CTNNBIP1, ASGR2, CMTM6, CREB3L1, HLA-DQB1, NCAM2, MYBL1, CFAP251, MCUB, AP3M2, PTGDR, LTC4S, EMX2, KCNK3, ARHGAP18, CD40, ENAH, GLIPR2, CCDC88A, LMO2, CLDN3, DMKN, TUBB2A, LRATD2, FBXO32, TESPA1, TFPI2, SERPINE2, HPGD, IRX2, SGCE, DLX5, VGF, TUSC3, PRUNE2, LAPTM4A, IGFBP3, EMP1, GATA3, SEZ6L2, AEBP1, POSTN, TOX2, VIP, LMTK3, ZEB2, CD38, PLEK, SORCS1

Column: 41467_2023_37353_MOESM10_ESM.xlsx-Sheet1-Unnamed_28
Caption: used for each cell class at each classification layer are provided in Supplementary Data **7**  Supplementary Dataset 7
Genes (138): ANXA6, TNFAIP6, MYD88, CTAG2, TRAT1, KLK5, SIDT1, IGF2BP3, TRPS1, PLEK, TMEM156, COMTD1, AKR1B10, SH3KBP1, CD44, TMEM37, VWA1, RPP25, CCDC57, COX20, TSTD1, RASSF8, ITGA4, EPCAM, CEACAM6, PAGE5, PTN, FHL2, DNAJB9, ITGB8, CYGB, SMIM24, SYNE1, NEXN, KMT2A, GTPBP4, TSPAN11, CCDC50, PLXNA4, PI3, IFNGR1, GPR160, PLAC8, FMN1, BASP1, APLNR, NHERF2, ELF3, CST7, FKBP7, HPCAL1, HES6, IL1RN, SLC11A1, MYB, LCP1, DLK2, PER1, MMEL1, ZG16B, ARF4, CENPV, CLDN4, COL6A2, JCHAIN, HOXA9, WIPF1, GLIPR2, H1-1, CALCRL, FAM89A, FUOM, CSRNP1, KCNMA1, DNPH1, ACSL5, COL1A1, LANCL1, ANKRD44, MAOB, MMP28, IGF2BP1, SOX17, PEG3, TBC1D10C, ATOH8, CCL20, CBS, TLN1, POLE4, LAMC2, GNG2, ARID4B, SATB1, HSPB1, HLA-DOB, SYT1, PDK4, COL6A1, MZT2A, LTB, FOS, MRPL55, CD3E, IFI44, ARHGAP18, TMEM88, TXNRD2, IRX2, CTSW, ACP5, LIN28A, RHOB, BST2, CUBN, SDCCAG8, TUSC3, NEDD4L, ACAA1, PRSS21, FBXO32, SNX9, FBLN5, PPM1G, EMB, TCF4, MXD1, NFE2L3, LAYN, TMEM204, HPGD, PEG10, ARHGAP24, FLNB, RFTN2, RGS5, ITGAL, SPDEF

Column: 41467_2023_37353_MOESM10_ESM.xlsx-Sheet1-Unnamed_29
Caption: used for each cell class at each classification layer are provided in Supplementary Data **7**  Supplementary Dataset 7
Genes (134): MAP3K11, SPP1, IL7R, LAT2, HNRNPU, FAM9C, FBN1, CD86, TLCD5, MBOAT2, CHPT1, ITGB4, TM4SF18, PPM1K, AKR1C3, IGFBP5, LXN, UCP2, HNF1B, MZT2A, NUDT8, COL3A1, GYPC, ERG, CT83, LAD1, THY1, AXL, SCG2, ITGA2, ETHE1, EPHB2, MARCO, KLRG1, CPE, GPR35, CD3E, ANO1, RUBCNL, SDC2, NKX3-1, CYP4F3, SPIB, CYBRD1, COX20, MT1M, CALML3, CISD2, GUCY1A1, KLK6, EPAS1, CCRL2, SPOCK2, COL6A3, PRF1, GRB7, BEX1, ASS1, EAF2, ANKRD44, GPBAR1, BEX4, HGF, DLL3, NNMT, KLRB1, TP63, RPUSD3, JCAD, ERBB4, MXD1, TRIM55, SDC1, LOXL1, NEBL, CDA, CEP78, PLAC8, GAS7, SPTSSB, ITGA4, GPRC5A, SEL1L3, DNASE1L3, IGFBP6, SLC48A1, BOK, STK17A, H1-4, FBXO32, CD40LG, PDIA4, FRMD6, MGAT4C, LYPD1, PPP1R9A, NREP, CD6, GPR87, IFI27, TRPM2, FAM91A1, FAP, FRZB, GZMM, BMPR2, EMP1, EPCAM, NAMPT, COL1A2, EPHB1, CDH2, CACNA2D3, PRSS12, ITGB1BP1, MYD88, PLCL1, TIMCC, AREG, TLX2, ZNF467, SLC8A1, TUBB2B, ZEB2, EMILIN2, IGF2R, CD3D, SPATS2L, CXCL1, DSE, BEX2, RARRES2, HLA-DMB, CD96

Column: 41467_2023_37353_MOESM10_ESM.xlsx-Sheet1-Unnamed_30
Caption: used for each cell class at each classification layer are provided in Supplementary Data **7**  Supplementary Dataset 7
Genes (137): RORA, ADAMTS12, ECE1, GJB2, LAG3, WNT7A, CRB3, ARID3A, TMEM176B, DPYSL3, KLK7, NEXN, CISD2, GK, ARHGEF12, KIR2DL4, TNF, ARL4C, SPATS2L, HDAC2, UCHL1, CYP4X1, SAMD11, PRDX4, TBXAS1, HID1, AQP3, BOLA3, HSPA1A, QPRT, ATG3, PPP1R2, OLR1, MCUB, LAT, CTDSP1, VIP, SVOPL, MAOA, OSTC, FN1, ADAMTSL4, CSAG1, CYBRD1, IRF4, TMEM158, ALCAM, DKK1, HOMER2, LPAR6, HLA-DMA, SEC61A1, PPARG, CXCL1, MACROH2A2, CENPA, SP110, STAT4, MFGE8, SNCG, NKG7, CD5, BANK1, SLC44A4, OSBPL1A, PAPPA, ZEB2, MAGEA10, ODC1, CD3G, N4BP2, LANCL1, RAMP1, KCNMA1, DSC3, KIFC3, NIN, KLK10, ACSL4, SPTBN1, GDF15, SCG5, CD1D, CD3D, ITSN2, EPS8L3, CSTA, ITGB1BP1, CDK6, STEAP1, SLAMF1, AP1M2, DOCK10, GRIA2, CD302, MEIS2, RGS5, CHST12, ST3GAL1, CD163L1, FST, ITGA5, SLITRK6, PCSK1N, SLC43A3, NAGK, DTYMK, P2RY14, ORMDL3, MET, TMEM37, FYB1, TIMCC, CTAG2, METTL5, HNMT, BMP7, SIDT1, AKR1C1, BHLHE40, PDE4C, BTN3A2, CENPK, IL3RA, HOPX, SYNGR1, FCGR2A, TFPI, ADAMTS9, CRABP2, AHNAK2, TXNRD2, ANKRD28, HOXD11, NRN1, PRCP, CLIC3

Column: 41467_2023_37353_MOESM10_ESM.xlsx-Sheet1-Unnamed_31
Caption: used for each cell class at each classification layer are provided in Supplementary Data **7**  Supplementary Dataset 7
Genes (138): PLEKHO1, NDRG2, FBN1, NIN, BIK, RGS5, ETS2, KLK10, POLE4, TSTD1, HSPA1B, EGFR, AKR1C2, CD86, INKA1, CD3G, MT1F, PRSS12, NKX3-1, WSB1, ARL4C, APOBEC3G, CYB561A3, MAPK13, ITIH5, IRAG2, PCOLCE, CCDC50, MAP1LC3B, KRT13, ANXA2, DHCR24, BIRC3, SCG5, SFRP1, F12, BCAT1, PHGR1, VAMP8, WWC1, VAMP5, FRZB, SNCG, SLC45A3, DHRS3, CRIP1, HOXC13, EPHB1, MDFI, AIG1, G6PD, FOXP3, ABLIM1, PYGL, ODC1, EFHD1, DST, ROBO4, UQCC5, ERBB4, NRP2, TMEM176A, KLK7, HMOX1, SLC1A3, ITGA6, TNNC1, FAM229B, BHMT2, NCR3, STT3B, RHOH, PRSS23, MMP2, CORO1B, AGFG1, TGM2, OFD1, EREG, ZEB2, DCBLD2, LTO1, CLEC2B, SPCS3, PAGE5, PRRX1, GCA, QPRT, LBH, CEBPA, AXL, PRF1, WDR72, HIPK2, DCK, SOX4, FABP4, SFTPC, RPN1, BOLA3, HDDC2, COL3A1, PIM2, CD24, DTYMK, SACK1A, NFIX, FMN1, TNFSF8, NMU, LYRM4, ZG16B, LRRC61, MAOB, SESN1, KCNMA1, TRIM55, PPM1G, AOAH, MZT2A, FCGR2A, ANKRD22, TGFBR3L, GJB1, CYP4Z1, MYD88, LOXL1, PERP, LMCD1, TMEM154, PELO, CFAP251, ATG3, MFSD1, MPPED2, KRT5, PTN, CXCL3

Column: 41467_2023_37353_MOESM10_ESM.xlsx-Sheet1-Unnamed_32
Caption: used for each cell class at each classification layer are provided in Supplementary Data **7**  Supplementary Dataset 7
Genes (141): RAB11FIP1, TFPI, CLU, KRT14, FAM3C, DPP4, MDFI, SCARB2, HLA-A, RAPGEF3, UCHL1, CADM2, FAM43A, ISLR, TFF2, STOM, NKTR, SRPRB, DUSP4, SPATS2L, STX7, GIMAP7, PLIN2, SYT12, ARL4C, METTL5, VAMP5, CST6, CSTA, NCAM1, RASSF8, GLIPR1, MRPL33, PLEKHA2, EEF1A2, DPH3, PLPP5, BST2, MSC, SYNGR1, MMP16, IKBIP, FLT3LG, TACSTD2, SWAP70, TP53INP1, PLA2G2A, IL17RC, FUOM, DOCK10, NFE2, COL6A2, BTK, CXCL2, H1-1, ZNF185, NSG1, CEP15, INHBB, TRIM7, GMPR, PDLIM4, LRATD1, BIRC3, CXCL3, TMEM176B, PSMB8, CD302, BSPRY, VASH1, EEF1E1, CDCA7, KLRD1, JAML, PAX9, LEF1, ZDHHC3, UNC5B, RUBCN, TCEAL9, LAG3, SP110, SH3BP5, ANPEP, FHL2, ETS2, CCDC152, SLC11A1, SNX7, PPM1G, GPM6B, FCMR, NDRG2, SRSF7, CMC1, PTPN12, CSAG1, TSHZ2, CD86, LAYN, AK5, SNN, MZT2A, PRIMA1, CMSS1, HYCC1, SLPI, RCN3, TBXAS1, CCND3, POPDC3, DAB2, CCDC9B, LY6K, DEGS2, WFDC2, PRSS3, FBXO2, KLK10, LGALS4, ITGB8, CDH15, USP6NL, COL5A2, FN1, APOC1, SPARC, ETS1, LIMS2, CAMK4, AGAP1, SCN9A, CALB2, TRERF1, GLRX, PLCXD2, ACTG2, MARCHF1, BGN, MT1F, P2RY14

Column: 41467_2023_37353_MOESM10_ESM.xlsx-Sheet1-Unnamed_33
Caption: used for each cell class at each classification layer are provided in Supplementary Data **7**  Supplementary Dataset 7
Genes (139): NR0B1, HLA-DPA1, PRF1, HSBP1L1, KRT5, RGS20, THEM4, FNDC3B, RGS3, CXCL2, FYN, IL2RG, VTN, ESRP1, MT1A, KCNH8, LOX, LIMD2, KIF9, ADAM12, MGLL, AXIN2, BEX4, CEBPA, HSPB6, GPM6B, UBE2L6, CCDC80, CSTA, IRX3, CMBL, PLAC8, TMEM123, PAGE5, ADAMTS12, PHEX, CCL20, FABP1, LHFPL2, CXCL16, LRRC61, TSPAN13, NFIX, C6orf132, MITF, SDCCAG8, TNFSF10, GPR160, GAGE1, BEX2, CD3D, CCDC50, BCL11A, TPD52, FIBCD1, ZNF385D, LRMDA, SEL1L3, MAOA, MAGEB2, ELL2, WNT7A, IGFBP2, ISYNA1, MEF2C, CLEC2D, CX3CR1, PPP1R1B, THEMIS, HOXA7, MAPK13, UPK3B, NEXN, ODF2L, METTL21A, NKX3-1, TMEM176B, HLA-DQA2, SPON2, IQSEC1, GJB5, ALDH3A1, SERPINE2, TKT, CAPRIN2, IGFBP7, GCA, RAB3B, CD63, CCDC85B, MSC, SLC16A3, INPP4B, HIGD1A, NOSTRIN, FLNA, PLSCR1, NPDC1, COXFA4L2, TMEM176A, ASPA, BYSL, AMIGO2, SKA3, AKR1C3, CAMK1, EFHD1, PPP4R4, SPATS2L, FST, C1QL1, SFTA2, TUBB2A, TAF8, PLP1, TIMCC, VIL1, NUPR1, QPRT, SLC40A1, SRGN, ASS1, PLIN2, PDPN, MACROD2, IFI27, EPCAM, DKK1, MYEF2, MCCC2, PAFAH1B1, GIMAP2, SYT12, CASP4, COL3A1, TXNIP, DNAJC1, MZT2A, PILRA

Column: 41467_2023_37353_MOESM10_ESM.xlsx-Sheet1-Unnamed_34
Caption: used for each cell class at each classification layer are provided in Supplementary Data **7**  Supplementary Dataset 7
Genes (141): GLIPR1, CDH11, CD82, TNNT1, THBD, C6orf132, PTGS1, LAMC2, METTL5, IL7R, SPINT2, MBOAT2, HACD4, CGGBP1, LYN, GNG2, CYP4F11, BMERB1, IGFBP5, EREG, F2RL1, FOXP4, MYD88, JUN, NDUFB5, ATP8B4, GPX2, FIBCD1, TFDP2, LAT, JSRP1, IGF2, SMIM5, FOXQ1, SFRP1, ACSL4, FST, DTYMK, CD3G, GAS7, LCP1, PRSS3, PAX8, PRXL2A, NEK7, FAM162A, TIMCC, ASRGL1, COXFA4L2, NID1, RAB29, SNX2, COL5A2, STEAP2, SDCCAG8, NSMCE2, ITGA6, REL, PRRX1, LOXL1, TUBA4A, CXCR3, BEX1, HOXA9, HLA-DOA, SLC11A1, IRX5, DLK2, GIMAP1, NFKBIZ, HPCAL1, CLEC2B, TFAP2C, TP63, NGEF, MYH10, AGAP1, RUBCN, STK17A, CD69, SPOCK2, SLPI, RGS5, COL4A1, CD86, ITM2A, GPNMB, BOLA3, PRCD, DSTN, CYP1B1, C12orf75, SPP1, IL32, HLA-DPB1, C1QL1, ADAMTSL4, MLPH, HES6, N4BP2, TRIM71, SOX15, LRR1, DUSP4, MAP3K8, LRATD1, TM4SF1, SCG5, MACROH2A2, DNAJB11, TRPM4, NRG1, CLASP2, GATA2, NT5DC2, REEP5, TRIB1, ELL2, OLFM1, FLI1, PLS1, BCL6, BCAS1, CCDC107, RNF125, TGFBR2, C8orf82, ZC2HC1A, SPATS2L, LRRC61, SAMD3, L1CAM, NDUFAF6, C6orf141, SACS, LLGL2, KRT6A, LAG3, RBP1, TMEM52B, PPM1K

Column: 41467_2023_37353_MOESM10_ESM.xlsx-Sheet1-Unnamed_35
Caption: used for each cell class at each classification layer are provided in Supplementary Data **7**  Supplementary Dataset 7
Genes (146): WLS, ST6GAL1, TPRKB, CSRNP1, FN1, SNAP47, VWF, LUM, DIAPH3, CTBP2, SEPTIN1, CDC25B, CYSTM1, TNFRSF21, LPXN, CLEC2B, SPANXD, CD82, ITGA2, PARD6B, RBM47, FSD1, NEBL, ENG, CDC42EP5, HOXA9, TTR, KRT6A, BEX1, HOXB7, COL5A2, CRISPLD2, FAM43A, ME1, MOBP, IGFBP2, IL32, ACTR2, HHEX, CISD2, PLEKHF2, CMTM7, SCIMP, SESN3, ACAP2, LAPTM4B, KRT13, CHST2, CD28, F12, CSTA, LSM3, MAGEA6, GPR137B, CASP4, COL6A1, UBE2F, GDF15, OSTC, CHCHD6, SNAI2, DMKN, LAP3, AKR1B10, FABP6, MT1M, MYBL1, ABCA7, CEP15, NKTR, TMOD1, NCF1, SEL1L3, LAG3, FAM89A, PPARG, PCOLCE, ZDHHC3, RGS10, GZMH, SLC45A3, PSMB9, DAB2, EFNB2, ST6GALNAC4, TFF3, FERMT1, LYPD6B, PLEKHA2, LRATD2, MGAT4A, LLGL2, IGF2BP2, AP1M2, COL11A1, CLIC4, KLRD1, ATP1B3, DTYMK, TMEM139, RAB7A, FHL2, RENBP, JCHAIN, ASS1, SMC5, PFN2, CRIP2, ENDOD1, MLLT11, CRTAM, CITED4, CALCRL, MYD88, CXXC5, OGFRL1, BIRC3, KCNK3, HLA-DQB1, COL6A3, ECT2, DHRS9, ANXA3, LRMDA, HMGA1, PIK3R1, SKIL, TRABD2A, TRNP1, PDZK1IP1, KCNH8, SPATS2L, VIL1, SACK1A, GALNT3, GFRA2, SELENOP, PLCXD2, GAL, LARP6, NCF2, HPCAL1, EFHD1, UQCRQ, SYNE1, FAT1

Column: 41467_2023_37353_MOESM10_ESM.xlsx-Sheet1-Unnamed_36
Caption: used for each cell class at each classification layer are provided in Supplementary Data **7**  Supplementary Dataset 7
Genes (142): TBX3, ALDH1A1, MED20, PTGIR, HEXB, PTPN13, CTXN1, CLIC3, MGAT4A, RNF43, MOB1A, IL13RA2, SYTL2, IFRD2, RBP1, RGS2, RAB34, ABI3, CP, TRPM2, BMERB1, EVA1B, ETV5, AKR1C2, CAMK4, PIM1, UBE2E2, ENG, N4BP2, ATOH8, CD27, S100A1, LRR1, TLN1, MGST2, MUCL1, FEZ1, EFNA1, MS4A2, CLU, SH3BP2, NID1, SMC4, IFNGR1, RBPJ, DCBLD2, G0S2, PLEKHO1, SLC48A1, SLC1A3, BYSL, KLRB1, TXNDC15, S100A4, TNNT1, SPON2, IFNG, GPX3, KRTCAP3, FCHO1, KLF3, PLCB4, GPR143, CCDC144A, PTTG1, FERMT1, DDX3Y, TGFBR3L, ORAI2, PPP4R4, PKIB, MAL2, TMEM40, NPY, TKT, GZMB, DTYMK, GJB1, CLEC2B, CD38, CLEC2D, MAPK13, SYTL3, SIGIRR, CDK2AP1, HPGD, TRPS1, ZFAT, DCK, FOXP4, OPN3, NBEAL2, LMTK3, FOXA1, SLC16A3, MYL6B, GCNT1, ASAH1, ST3GAL1, TPD52L1, MSC, IGF2, LEPROTL1, TFRC, BOLA3, TACSTD2, PAX8, ALDH1A3, SNX7, MAP1A, FBLN2, TESPA1, CDH19, CXCL1, KCNK1, PAX6, APLP2, LOXL1, DSG2, DOCK3, PLSCR1, HLA-DRA, NUCB2, CRYAB, SLC30A4, CEP15, HYAL2, CD46, EBF1, PTN, SPOCK2, THAP4, C6orf141, TFPI, TNFSF10, AKAP12, KALRN, LOXL2, COL4A1, TFPT, LY6D, IGFBP5

Column: 41467_2023_37353_MOESM10_ESM.xlsx-Sheet1-Unnamed_37
Caption: used for each cell class at each classification layer are provided in Supplementary Data **7**  Supplementary Dataset 7
Genes (146): POU3F3, HTATIP2, DGKA, SNORC, PLAT, GSN, ACAP2, FIBCD1, MZT2A, SYNE4, SERPINE2, LCN2, C6orf141, CDC42BPA, PXDN, NDUFB5, SIL1, ELOVL5, MBP, GPX3, SERPINA1, HSPA1A, SLC2A8, VWA5A, PTGER2, SCARB2, RBP7, FKBP11, CEP78, SAXO6, MT1A, SYPL1, DCBLD2, PXK, HTRA1, TOB1, CDCP1, AREG, GMPR, UBE2Z, BZW2, ZDHHC4, PTPRN2, DSP, NFKBIZ, ZBED2, GAL3ST1, LY6K, RAB38, TRPM4, CTAG2, NT5E, CLASP2, SMC5, TOX, CCNE1, WDR72, AP3M2, PAX8, HLA-DRB1, SFTPC, CD274, MOSPD1, RBMS3, NREP, ID2, BEX2, CMSS1, IRX2, FGFBP2, ARHGAP18, SNAI2, QDPR, ITGAL, NIN, COX17, MESP1, TMEM158, AFF3, PCSK2, RGS10, LY86, TFRC, HOMER2, TCEAL3, SIT1, HHEX, TNFRSF18, CD59, TNS4, DOK4, PDZK1IP1, GLDC, KLRF1, ITIH5, CAPN2, SPOCD1, CD4, OCIAD2, FUT8, STAB1, SERPINB1, MSLN, S100P, CFAP251, TNFAIP8, SYT1, CITED4, FBXL17, FOSL1, BOD1L1, NOTCH3, MAL2, CDH13, RBM47, P2RY13, HNRNPAB, SERINC2, ARHGDIB, GTSF1, ST14, ADAMTS12, FXYD3, TGFBI, MARVELD2, PAPPA, MDK, PTPRN, DNER, SATB1, PSMD2, SEL1L3, WDR18, DGKI, IFRD2, LRRC26, LIMD2, PLXDC1, DAB2, COL6A2, BMPR2, C12orf75, MFSD1, IGF2R, CD69, SLC35E3

Column: 41467_2023_37353_MOESM10_ESM.xlsx-Sheet1-Unnamed_38
Caption: used for each cell class at each classification layer are provided in Supplementary Data **7**  Supplementary Dataset 7
Genes (145): IL16, ADAM19, CARD16, PPP1R14A, CARD11, FILIP1L, ADGRG1, SMAGP, LHFPL2, TPM2, FOXP4, CCL2, MMP2, ALDH1A1, IL11, TUBB2B, SNCA, RGCC, TXNDC11, MSMB, HCLS1, MICAL2, KLRC1, S100A1, FBLN1, CHST12, CISD2, VAT1, EGFR, RGS3, FAM107A, GNG2, CLEC2B, PLAC8, GPR183, CRB3, SPTSSB, LMCD1, MAPKAPK3, MZB1, RORA, MEOX2, HLA-DRB5, XKR4, NFIX, AP3M2, PFN2, PRSS21, PTGIR, SERPINE1, TIMP2, DCBLD2, ZHX1, EMILIN2, H1-0, SAMD5, CDC42SE2, GYPC, RNF139, CTLA4, CXCL8, GJB3, LXN, PDZK1IP1, LYPD6B, RBM47, OSMR, COL4A1, IGF2BP2, KLRG1, DAPP1, MEF2C, HDAC9, GATA3, FHIT, ERBB3, PTGER2, MAL2, PSIP1, TNFAIP2, BLK, DSP, ARAP2, CMSS1, SPATS2L, HSPA1B, IL11RA, LYAR, NR6A1, RASSF4, KRT81, TRPM4, FBXL5, EGR1, JUP, TNFSF10, ZNF655, TEAD2, METTL5, ADAP1, TRPS1, MOBP, TFAP2C, PLCB4, MAOA, CLU, ACTR3, OCIAD2, SERPINF1, CLIC3, F2, HOXD8, CSF1, TIPARP, LAP3, BICC1, GLRX, PAX6, PYGL, DZIP1, WWTR1, PRXL2A, NMU, MFAP2, CD27, FKBP2, ITGA5, CDCA7L, JCHAIN, TSR1, COL6A3, GPM6B, CD83, PRAC2, LGI4, DMKN, RNF43, NCOR2, SH3BP2, PLIN2, MEIS2, TNK2, COL5A1, GMDS, NRG1

Column: 41467_2023_37353_MOESM10_ESM.xlsx-Sheet1-Unnamed_39
Caption: used for each cell class at each classification layer are provided in Supplementary Data **7**  Supplementary Dataset 7
Genes (144): ELL2, TSC22D1, IFI27, KAT6A, H2BC9, PTPRF, RRAD, SMC5, SCG5, PTX3, SORBS2, MDFI, MSL1, LYPD1, GJB2, IGFBP5, GZMH, PRKCI, KLRD1, GPX2, DOCK3, TGFB2, MYL9, CD14, PRSS3, CD63, ZG16B, PLIN2, GPNMB, MED21, F3, MYH10, SH3BP5, UGCG, PMP22, CLDN3, TIMP3, ADAM28, ANKRD10, NICOL1, LEF1, ETV5, MMEL1, DTYMK, NAA50, ZNF22, LIMD2, SOX4, LILRB1, MACC1, RAMP1, DOK1, MGP, CCL5, RAB30, RBPJ, FOXN3, NGEF, SMC4, SLC18A2, SBSPON, TXK, CD163L1, HIP1, KLF3, STC1, FKBP11, CRABP1, MAGEA12, FBXL5, MGST2, LTB, OSTC, ESR1, TCF7, ELF3, ALKBH7, PFN2, DAAM1, BIN1, HLA-DPA1, CAPN12, ATAD2, RUVBL1, COL8A1, CSAG1, CSTA, AQP3, FSCN1, FXYD1, TP53I11, IL11RA, CD81, CXCL3, LAMC2, COL1A1, FXYD2, NUP107, TMEM97, SORD, SYNE4, PELO, FRMD4B, MCUR1, LMAN2, SLC12A2, PTPRB, SH3KBP1, PLP1, TGFBI, CLDN1, RGS4, LPAR3, CLEC2D, BCL6, GPA33, C2, FBLN2, VPS37B, CCDC85C, SPNS2, HOXA7, SYT13, IGFBP2, PAICS, EREG, RGS2, LAYN, GPR183, ADAMTS9, PIM1, HES1, LGALS3BP, CMSS1, PPM1K, CEP78, POU3F3, IGFBP7, B3GNT3, SLC45A3, RBP1, DCK, FERMT2, AKR1C2

Column: 41467_2023_37353_MOESM10_ESM.xlsx-Sheet1-Unnamed_40
Caption: used for each cell class at each classification layer are provided in Supplementary Data **7**  Supplementary Dataset 7
Genes (143): MZB1, CD9, SNCA, BST1, PTPRN, TSPAN2, NUPR1, NOTCH3, SKAP1, NOTUM, LAMB3, SDC2, KCNK6, SKIL, LAT, SMIM22, TENM2, CLMB, MMP2, PLAC8, MAGEB2, SORBS2, FRMD6, STX7, TREM2, TMEM54, SNX7, DENND2D, HLA-DPB1, CSF1R, ITK, LYST, DCBLD2, COCH, STK17A, HOPX, FST, MRPL13, EVL, TCF4, GPR35, IL2RA, SOX17, TMEM52, FILIP1L, TFRC, TNFSF10, CADM2, GZMB, CENPU, MBOAT2, QPRT, PLLP, SOX4, MRPL36, IQGAP2, GPR137B, PLEKHO1, PLPP5, ETV7, PTGER2, PCOLCE, PON2, S100B, PTHLH, DTYMK, ZNF672, TRPM2, PIK3R3, CRTAP, CLDN4, IL6ST, PLA2G12A, CACNA2D4, LDHB, MBP, ITGA2, MARCHF1, ITM2C, SCG5, CDC42EP5, FOXP1, SH3BP2, BAALC, TMED9, PTGS1, FBXO32, SERPINF1, GYG1, EPS8, DUSP6, RNF139, CRIP2, CCDC80, GNPTAB, COL6A2, S100A1, NTAN1, MATN2, CXCL2, ANKRD1, INA, CCL4, FOS, PPP2R2B, SLC7A11, DNAJC19, IGFBP7, KRT81, CCN2, PXK, TRIM2, PRR11, CXCR4, WDR54, CTSW, SPCS3, NEXN, ZNF385D, CDH2, CYSTM1, OSTC, KCNN4, LMCD1, S100A9, UPK1B, SMC4, POU2AF1, ZNF467, TOX3, LIPH, SEPTIN9, MUC1, GPR158, STRBP, C12orf75, EPAS1, IFITM1, APBB1IP, RASSF4, CKB, MARCHF6, HGF

Column: 41467_2023_37353_MOESM10_ESM.xlsx-Sheet1-Unnamed_41
Caption: used for each cell class at each classification layer are provided in Supplementary Data **7**  Supplementary Dataset 7
Genes (139): SEMA6A, BMP7, EIF2S3, PRKCH, ETFRF1, MEX3A, C1QTNF6, KCNN4, KRT5, ADAMTS1, RUFY3, MYH10, PPM1K, TSPAN33, HERC3, ANKRD37, NR2F6, IGFN1, TPD52, FAM174A, PERP, ADAM19, ALCAM, CDKN1A, CYB561, RAB3IP, LOXL1, MGST2, EFEMP1, CLEC4A, PITPNC1, LMCD1, HS3ST1, GM2A, ANXA4, MMP16, ACAP2, CMSS1, RSL1D1, GPR143, EGFLAM, OGFRL1, STK17A, ARF4, PLAC8, TGFBR2, GZMH, TXNDC11, HMGA1, EPCAM, TET2, RNF212, PLAUR, DOK4, CD82, GPX2, H1-1, NR4A1, HNRNPA3, GPX3, MET, TTYH1, NNMT, CADM1, BUB1B, SH2D3A, CD27, TMEM98, ST3GAL1, CXXC5, KAT6A, NELL2, SLC25A4, BASP1, OCIAD2, REEP2, ITGA6, DGKA, QPRT, PTGES, GFRA1, CTBP1, PBX1, MLPH, GAP43, LTB, PFN2, DNAJC1, SPOCD1, SCARB2, ANXA5, CCN2, PKP2, FARP1, CXCR3, ASS1, PEX10, NFKBIZ, FBXO2, RGN, UPK3B, CLDN4, CCL4L2, HLA-DRA, SUSD3, STMN1, NDUFC1, SPNS2, ST6GALNAC4, HGF, FHIT, MGLL, FAT1, TNNT1, SLC16A10, HACD1, L1CAM, ABI3BP, BOD1L1, GSTP1, IRF4, IL11RA, KRT81, TM7SF2, NPTX1, MAGEH1, CAPRIN2, NUP107, APOLD1, CD70, LRATD2, EGFR, COL6A1, RAB3B, UCHL1, ERBB3, MACROD2, CD6, GIMAP7

Column: 41467_2023_37353_MOESM10_ESM.xlsx-Sheet1-Unnamed_42
Caption: used for each cell class at each classification layer are provided in Supplementary Data **7**  Supplementary Dataset 7
Genes (136): ALDH1A3, ST3GAL1, SYNE2, NREP, PSMD2, ST14, EBPL, LIMS1, CCDC80, GLRX, ALDH1A1, PODXL, CAVIN3, ETV4, MT1A, NAB1, CLIC3, GSN, FRMD4B, LHX1, PDLIM3, NCF1, MIS18BP1, TM4SF1, SH3BP2, HAVCR2, ECM1, LCP1, RBMS3, TGFBR3, HMGA2, STX3, MAFK, ARHGAP18, MYBL1, TAF9, CCDC68, TESC, FASN, RGCC, IGFBP3, TNNI3, SMIM20, AKR1C2, CCDC167, FYN, APOE, S100A8, RBP1, SMARCA1, BAIAP2L1, GPX2, CD5, SCG5, GAS6, CCR7, GREM1, BIRC2, SORL1, HYAL2, AKR1B10, SERPINB1, MMP28, REPIN1, CRB3, SLC12A2, DOK4, TCF4, PTGDR, SIRPA, PLA2G2A, SNAPC5, SPP1, OASL, EMP1, ABCC3, COL6A3, TLR2, CDH13, TAF8, OCIAD2, DUSP6, EPS8L2, RRAD, CYGB, SMIM3, IKZF3, HEG1, STAM, SERPINB6, COL6A2, SDC2, TMEM154, MYEF2, GAPT, CD55, GNA15, ZBTB20, CUBN, ATM, MYO1E, ATOX1, PRSS23, KREMEN2, AREG, GZMB, RASIP1, PAX5, FBXL5, EVA1A, KRT6B, STC1, SLC26A2, PRLR, RUVBL1, HNF4A, UBE2J1, SIM2, NRCAM, MYO6, MRPL36, GATM, STK17B, PROX1, DAB2, FKBP10, DUSP5, PARP8, MEF2C, SERPINB5, AXL, NINJ1, SORBS2, ERGIC1, RASSF4, NRG1

Column: 41467_2023_37353_MOESM10_ESM.xlsx-Sheet1-Unnamed_43
Caption: used for each cell class at each classification layer are provided in Supplementary Data **7**  Supplementary Dataset 7
Genes (142): CFD, IQGAP1, H1-1, DOK5, CADM2, LSAMP, ELL2, BST1, ENTPD1, ENG, OLFML2A, MRPL3, TIAM1, LARP6, FBXL5, C8orf82, ST6GALNAC1, TRPM2, PLXND1, DUSP2, PRR15L, PPP2R5C, ANXA4, TINAGL1, PRDM1, SOCS3, CRYAB, TENM2, PROSER2, SLC12A2, DNER, PRKCH, RBM27, POLR3G, MET, SCG2, MRPL36, DAB2, TAF9, FILIP1L, EFNA1, TIMP2, NSG1, GNG2, SCG5, SOCS1, SATB1, QPRT, ELOVL2, RFLNB, TUBB2A, IRS1, RTKN2, GALNT14, CSF2RA, ANXA6, C6orf132, ANKRD44, IRF6, MZB1, CEP15, IL18, SCPEP1, LRRC26, CYGB, SLC27A5, MAGEB2, MARCHF1, CCDC57, SLC40A1, ARL4C, RBP1, BICC1, CD3E, PEG10, IFI27, COL6A1, UCHL1, SERPINB7, CALML3, USP36, THY1, GPAT3, MEIOB, MRPL14, GIMAP4, CTAG2, POLR3H, CST7, NRN1, C1QL1, F12, IGFBP5, SUSD1, SOCS2, TC2N, PCSK1N, KAZN, LAMA3, FZD2, PPFIA3, HSPA1A, NIPBL, GYPC, FYB1, MAP1B, APOC1, ZBTB20, TNFAIP3, CEP78, TMEM139, TMEM243, GPC1, IFI16, GZMA, RGS5, SVIP, MYEF2, AKR1C3, WWTR1, SAXO6, CD27, CDA, FAM107A, RHOBTB3, SYNE4, TMEM233, GPNMB, FBP1, CD68, HAVCR2, RBMS3, BHLHE41, PDGFC, HOOK1, EREG, RGS20, TGFB1, FNIP2, STRBP, NCOR2, RNF130

Column: 41467_2023_37353_MOESM10_ESM.xlsx-Sheet1-Unnamed_44
Caption: used for each cell class at each classification layer are provided in Supplementary Data **7**  Supplementary Dataset 7
Genes (143): DAPP1, CCDC80, ADAP1, ST14, UCP2, GAPT, SYK, LMTK3, MATR3, VGF, SULF1, SYNE2, HSPA1B, KLF3, OFD1, OCIAD2, BST1, KLK10, TSHZ2, HOXA7, HSPB1, ECE1, RBMS1, SLC25A23, SNX18, ATOX1, LOXL1, SHISA9, PERP, ALOX5AP, EHF, GZMM, IGFBP7, PCOLCE, RHOBTB3, IGFL2, S100A14, MAP3K8, PEX10, PYGL, LAT, MB, ALDH3A1, SPOCK1, VWA5A, TGFB1I1, GJB2, MIIP, LYST, ADAMTS9, CITED2, PRSS3, ATM, STK17A, IRF4, SLC26A2, AKNA, LDHB, ELK3, GCLM, FOSB, IGF2, CHKA, SLC7A11, PDE1C, FGFR1, SOCS2, NREP, PLAUR, HSD17B1, C1QL1, CDC7, MCTP2, C3, FAT1, SNAI2, LIMD2, ALDOA, FAM229B, TAF9, ALCAM, TFDP2, ICAM2, OCLN, CXXC5, FSTL1, FKBP11, RBPMS2, BASP1, KCNMA1, PIK3R1, SCG2, TSR1, TF, VIL1, ENTPD1, EPDR1, CCNA2, RHBDD2, SACK1A, EMB, MEOX2, ID3, SP110, ANXA2, WWC1, GMDS, SLCO2A1, FAM107B, DKK3, SAR1B, IGF2BP3, SPDEF, LMO7, NINJ1, CHCHD7, ARTN, DAB2, PRCD, CXCL5, RNF130, GREM1, MORC4, LY86, RAB3D, EMILIN1, ADK, RGCC, IRX3, MRC2, SCT, CD3D, LILRB3, MAPK13, SLC25A4, PDE4C, DNPH1, LOXL3, ORAI2, CMTM5, HOXD11, HLA-DPA1, MAL2

Column: 41467_2023_37353_MOESM10_ESM.xlsx-Sheet1-Unnamed_45
Caption: used for each cell class at each classification layer are provided in Supplementary Data **7**  Supplementary Dataset 7
Genes (146): PRF1, LRATD2, CDYL, SPATS2, EVL, IL11, HEG1, TBX2, SLC7A11, BSPRY, FAM89A, SPARC, FANK1, IMMP2L, TNFAIP8, FIBIN, DNAJB1, MARVELD1, KDELR2, HMGA2, TLR2, KAT6A, RAMP1, FCHO1, EREG, SSR1, CLMP, MAP1B, ADAMTS1, TXNDC15, THY1, GABRB3, PDE1C, SWAP70, SLC18A2, IGF2, SP100, C2, FYB1, MFHAS1, TSC22D1, PYGL, ELP5, CP, CCL5, HSPA12A, CHMP4C, HEXB, TMC5, CLTB, TENT5C, MTA2, GAL3ST4, GFOD1, EHF, BOLA1, STC2, TUBB2B, PTTG1, SPP1, SPOCK2, HEBP2, SAV1, IGFBP5, CLDN11, RAC3, LUM, VCAN, RHOF, IGFBP7, RHOBTB3, ALOX5, FOXA1, RHOV, NAAA, SERINC2, SYPL1, MEF2C, KDM5B, IQGAP1, OSTC, TFF3, ABLIM3, MGAT1, SDCCAG8, NAIP, PLEK2, AR, LMTK3, SRGAP1, HLA-DPB1, MATR3, PLSCR1, ZBTB20, FSTL1, PFN2, FLT1, PLEKHO1, IKZF1, OAF, G0S2, EFHD1, PYCR1, ATAD2, NDUFAF2, CD70, NUCB2, C3, SIRPA, MESP1, S100A1, LRRC8D, RAB38, ARPC5L, COL4A2, IQGAP2, COTL1, PIM2, LY6K, SERPINB1, FXYD2, RASA3, IL2RG, SNX18, SACK1A, COL1A2, PRR7, IL20RA, NFATC2, CYFIP2, FST, TNNI3, ITGAL, ABHD17A, LAMA3, CD3G, RARRES1, FBXO8, CCNE1, RBM4, MT1G, SIGIRR, ITGB8, PDLIM4, HHEX, ANKH

Column: 41467_2023_37353_MOESM10_ESM.xlsx-Sheet1-Unnamed_46
Caption: used for each cell class at each classification layer are provided in Supplementary Data **7**  Supplementary Dataset 7
Genes (138): SPARC, MS4A7, GLRX, LY86, SYT13, CLIC3, HHEX, CTXN1, CD27, LRMDA, SELENBP1, NGFR, UBASH3B, BNIP3, PHACTR1, P2RY10, ANPEP, MS4A1, CCR7, DHRS9, AGR3, MARCHF1, LAT2, BRD9, CDC7, CDH2, SMIM22, PPP2R5C, CD9, LNPEP, FOXP1, ITGAM, ITGA6, CLTB, SIGLEC1, LPAR6, TMEM158, SEC61G, NR4A3, CYB561A3, TXNRD2, HLA-DRA, BMP7, TMEM14C, MELTF, NDFIP2, WDR72, DGKE, MEX3A, CD7, KCNMA1, SACK1H, CAMK1, MGAT5, PEX5L, TGFBI, MGLL, RRM1, ARL6IP5, FGD4, BDH1, SKAP1, SH2D3A, VCAN, ARL4C, ASAP2, ABLIM1, IL13RA1, MFGE8, LHFPL2, KLRB1, TMPRSS2, LSAMP, GPR65, SMC4, G6PD, ITGA10, INPP5F, FLT3LG, ENDOG, LMAN1, F12, SFRP1, FBXL17, RBP1, MTHFD1L, TMEM88, KRT6A, MGST2, MATK, PPP1R1B, STX3, GJB5, TMEM37, AKR1B1, MYL6B, APOD, SPOCK1, TM4SF18, UNC5B, CDA, CLDN1, MRGPRF, SCML4, INPP5D, MAP3K1, MT1M, ADAM19, EIF5AL1, PDPN, TCF4, SERPINB5, TREM2, MAL2, IFT57, ZNF703, PLLP, DLK2, TET2, WWC2, FKBP11, ATOX1, TAF9, DST, PLK2, EFEMP1, LOXL2, ETS1, PLEK2, QPRT, CFD, DSP, DEPP1, AMIGO2, SIL1, ZC3HAV1, PCDH7, TUBB2A

Column: 41467_2023_37353_MOESM10_ESM.xlsx-Sheet1-Unnamed_47
Caption: used for each cell class at each classification layer are provided in Supplementary Data **7**  Supplementary Dataset 7
Genes (134): PLAAT3, GABARAP, NOSIP, GIMAP7, RHEB, CNN2, MZB1, MLLT11, CSRP2, IFITM1, DCDC2, DNAJB9, NID1, ADGRG1, FERMT1, ATOH8, HS3ST3A1, YWHAH, SNX18, MAP1B, TSEN54, SLC16A2, HOXC10, MYO1F, COL6A1, SLC39A4, FABP6, TRIP13, NAIP, AMIGO2, APBB1IP, PLEKHB1, BAALC, FSCN1, ENG, SLC35E3, TPD52L1, SOX17, RASSF6, H2BC21, ISG20, CCL4L2, PRSS3, ATOX1, LRPPRC, MEF2C, SEPTIN1, RRAS2, ECM1, MYH10, MDK, IFITM2, CMTM7, KRT20, PHACTR1, TUBA4A, CST7, RNF144B, PPP1R14C, L1CAM, RASEF, SCLT1, SPP1, MAPK13, SERPINB5, AKR1C1, CXCL16, GLRX, KLRF1, TF, FIBIN, DDAH2, PLOD2, CLDN3, STEAP1B, KRT81, TRABD2A, BASP1, ABLIM3, SPART, ADD3, LRRFIP1, SERTAD1, SOX4, CD69, SLCO2A1, COL6A3, KCTD12, TSTD1, TRAT1, LETM2, MRAS, BTK, RAMP1, LOX, FXYD3, IL11RA, IRF4, VAMP5, ZFHX4, DUSP16, NHP2, TBXAS1, SPATC1L, IGFLR1, TNK2, TGFBI, PAK1, SPON2, RUBCNL, ITGB8, SPOCK2, DFFA, KRT6A, SERPINB7, FCHO1, PTTG1, TOB1, CYB561A3, TNFSF10, CADM1, APOD, EMB, PRKCI, SAPCD2, DYNC2H1, DIAPH1, BYSL, MMP16, TLCD5, ATAD2, HDC, EFHD1, SLC16A10
